Paper: PMC3796543
Source: Rummagene, which extracts columns of genes from supplementary tables. Genes are given as human symbols even where the study used another organism, and not in the table's order.

Column: pone.0077060.s001.xls-UP_GENES-Unnamed_1
Caption: an untranslated region of the mRNA that was not present in the transfected cDNA. **Table S1**  Common affected genes. Results from gene expression studies comparing control-transfected and ACSL4-transfected MCF-7 and SKBr3 cells. Methods were as described in the text. MCF-7 cells were transfected with either a doxycycline-inducible expression vector (MCF-7-1) or a lentiviral expression vector (MCF-7-2). SKBr3 cells were transfected with a lentiviral vector. (XLS)  Click here for additional data file
Genes (116): ABCC6, ACADSB, ACYP1, AK9, ALDOC, ALKBH7, ANKRD28, APOO, ARMC8, ATG10, BBS9, BLVRA, BPGM, BTF3L4, C16orf46, C17orf75, C2orf76, C3orf52, C6orf52, CAB39L, CALHM6, CALML5, CAND1, CARD8, CCNG2, CDADC1, CENPW, CNFN, COL9A3, COQ3, CRYZL1, DCTD, DNAJC12, DRAM1, DTNBP1, ECHDC1, EXD2, EYA3, FAM162A, FANCI, FARS2, FASTKD3, FBXO3, H2AC16, H2AC17, H2BC9, H3C10, H3C2, H4C11, H4C4, HACE1, HINT3, HSBP1, HSD17B6, HSPA13, IKZF5, KBTBD2, KPNA5, LSM11, LSM2, LYRM4, MATCAP2, MED6, MRS2, MTRR, MYB, NAB2, NAMPT, NARF, NDFIP2, PDCD2, PDK1, PDK3, PDSS2, PEX3, PEX39, PHTF2, PIGC, PPM1A, PRIM2, PTK2, QKI, RAB30, RBBP6, RBM17, RBM8A, RILPL2, RIPOR3, RNF213, RNFT1, RPL37, RPL7, RPS15A, RRAGB, SDR16C5, SETDB1, SF3B5, SKP2, SMIM11, SOAT1, SPEF2, STT3B, SUMO3, SYNCRIP, TFPI, TIMP1, TMEM116, TMEM183A, TRIM13, TRMT11, TTC33, TTI2, UBE2D3, VAMP4, ZNF101, ZNF569

Column: pone.0077060.s001.xls-UP_GENES-Unnamed_50
Genes (96): ACADSB, ACYP1, AK9, ALDOC, ALKBH7, ANKRD28, APOO, ARMC8, ATG10, BBS9, BPGM, BTF3L4, C16orf46, C17orf75, C2orf76, C3orf52, C6orf52, CAB39L, CALHM6, CALML5, CARD8, CCNG2, CDADC1, CENPW, CNFN, COL9A3, COQ3, CRYZL1, DCTD, DNAJC12, DRAM1, DTNBP1, ECHDC1, EYA3, FAM162A, FANCI, FARS2, FASTKD3, HACE1, HINT3, HSBP1, HSD17B6, HSPA13, IKZF5, KBTBD2, KPNA5, LSM11, LYRM4, MATCAP2, MRS2, MTRR, MYB, NAB2, NARF, NDFIP2, PDCD2, PDK1, PDK3, PDSS2, PEX3, PEX39, PHTF2, PIGC, PPM1A, PTK2, RBBP6, RBM17, RILPL2, RIPOR3, RNFT1, RPL37, RPL7, RPS15A, RRAGB, SDR16C5, SETDB1, SF3B5, SKP2, SMIM11, SOAT1, SPEF2, SUMO3, SUN1, SYNCRIP, TFPI, TIMP1, TMEM116, TMEM183A, TRIM13, TRMT11, TTC33, TTI2, UBE2D3, VAMP4, ZNF101, ZNF569

Column: pone.0077060.s001.xls-DOWN_GENES-Unnamed_1
Genes (70): AAK1, ABCG2, ACTR2, ATM, AUTS2, BHLHE41, CA12, CAMK2D, CAV1, CEP68, CIZ1, CLU, CPNE4, CRACDL, CTTNBP2NL, EYA2, FBXO41, FGFR2, FILIP1L, FREM2, GCFC2, GRB10, HIPK2, HUNK, JHY, KAZN, KIF16B, KLHL29, KMT5B, KRCC1, LAMA3, LRRCC1, MACROD2, MAP4, MAPT, MAVS, MPRIP, MTUS1, MYH9, NFATC1, NHS, NRIP1, PCED1B, PGR, PHF2, PHLDA1, PIK3R1, PPP1R3B, PUM3, RASEF, RBBP6, SCAPER, SDC2, SECISBP2L, SH3KBP1, SHROOM3, SIK3, SLC1A4, SLC35C1, SOX9, SPATS2L, STXBP1, SULF2, TAX1BP1, TRIP11, UCHL1, USP8, UST, ZNF629, ZNF638

Column: pone.0077060.s001.xls-DOWN_GENES-Unnamed_50
Genes (67): AAK1, ABCG2, ATM, AUTS2, BHLHE41, CA12, CAMK2D, CAV1, CEP68, CIZ1, CLU, CPNE4, CRACDL, CTTNBP2NL, EYA2, FBXO41, FGFR2, FILIP1L, FREM2, GCFC2, GRB10, HIPK2, HUNK, JHY, KAZN, KIF16B, KLHL29, KMT5B, KRCC1, LAMA3, LRRCC1, MACROD2, MAP4, MAVS, MPRIP, MTUS1, MYH9, NFATC1, NHS, NRIP1, PCED1B, PGR, PHF2, PHLDA1, PIK3R1, PPP1R3B, PUM3, RASEF, RBBP6, SCAPER, SDC2, SH3KBP1, SHROOM3, SIK3, SLC1A4, SLC35C1, SOX9, SPATS2L, STXBP1, SULF2, TAX1BP1, TRIP11, UCHL1, USP8, UST, ZNF629, ZNF638
